Paper: PMC3333883
Source: Rummagene, which extracts columns of genes from supplementary tables. Genes are given as human symbols even where the study used another organism, and not in the table's order.

Column: supp_gkr1222_nar-02163-h-2011-File013.xls-Sheet1-Supplementary_Table_4_Non-3_UTR_miR-1_seed_site_locations_within_transcripts_that_were_repressed_by_miR-1_206_in_LNCaP_cells
Caption: Supplementary Data
Genes (85): HSP90B1 OTUB2 AKR1C2 CALM3 GCH1 MAN2A1 COBLL1 PER3 BLM MCM6 CALM2 BORA STK39 C1orf56 KIF2C BBS10 PWP1 TPGS2 SLC5A3 CENPQ MXD4 PICALM MARCKS E2F1 FBXO7 TM4SF1 RAD54L DGUOK CHAF1A MTHFD2 DFFB AKR1C1 SEC22B ADH5 SOX9 UBE2J1 SEC23B ARHGAP32 CALM1 BRIP1 FBXO5 CERS2 SPRING1 NELFCD UBL4A SERP1 DONSON TMX1 RFC3 IVNS1ABP RHOBTB3 ABHD2 TUBB USP46 TEX30 AVL9 SSR1 UBE2C MCM2 TRRAP BEX4 GATAD2A CORO1C LASP1 TOPBP1 STX6 TCF7L2 IL17RB GLS2 PSKH1 MSH5 OXCT1 TMPO RABGAP1L CRTAP LPP GTF2H1 TSPAN4 RABEPK ARPP19 MDC1 SAP130 ASH2L DNAJB1 BRCA1

Column: supp_gkr1222_nar-02163-h-2011-File011.xls-Sheet1-Supplementary_Table_2_Transcripts_altered_by_pre-miR-1_and_pre-miR-206_in_LNCaP_cells_at_P_0_01_and_Fold_Change_1_5
Caption: Supplementary Data
Genes (187): SYNJ2BP GAS2L1 EXO1 DNAJB9 CDC7 ASF1B MED18 FZD5 CDC50A SWAP70 AP1S1 ANXA7 WDHD1 PTMA ZNF264 TMEM248 KLC1 PPM1B FAIM CUL4B GOLGA7 POLR2K CBX6 CAD WEE1 TSPAN4 SLC5A3 RNF138 FECH TNKS2 SRSF9 OAT ISCU DTL LMNB1 BRCA1 MKI67 CHPF S100PBP ITPR3 ENTPD4 EPB41L4B RNF38 ARHGAP45 COMMD10 GAPVD1 TSPYL4 TDG PKMYT1 IFT52 TFPI MYBL2 PTBP1 IER5 RBBP8 WASF3 ARF4 MTX1 CDCA8 TWF1 UBE2V1 AP3S1 SERP1 RTCA DIMT1 CENPU TNFSF15 CRKL PNMA1 DHX15 GNPTAB HDAC4 POGK DSTYK CAP1 SRF H3-3B MSH5 KLHL2 ERLIN2 NELFCD LRRC8B KIF2A SBNO1 TMCC1 ANKRD46 MLX IQSEC1 TDP1 PRRC2C FUBP1 CENPF KLF9 MCM7 NOL3 PPP2R3B PLAGL2 FKBP11 SNX2 NXT2 ANP32E ACOT7 DEK PLK4 TACC3 HCCS INPP5F C2CD5 RFC3 HNRNPU KLHL24 CHSY1 SMC4 DNAJC16 PITPNA POM121 CAB39 ADAR ARFIP1 PICALM EFNB2 MDC1 ARPC4 PIR RAB3A EFCAB14 SLC9A7 BLCAP ZNF174 GMNN FN1 NOTCH3 SLC25A44 ZNF43 TLCD3A MEA1 GMFB SNRPC RPA1 RFWD3 GPD2 STAT3 LASP1 OSTF1 PPP2R1B PMM2 FXR1 TJP1 SEC24A DCLRE1B NUP50 NETO2 G6PD MPZL1 EGFR TOPBP1 BRCA2 TAGLN2 POLQ DMAC2L CDC25C H3C4 SYNCRIP CDC42SE1 BRIP1 TM4SF1 BUB1B RDX ARHGEF18 ARL8B DDX3Y MAX POLR3E HPS4 PGD CRTAP RDH11 CHEK1 MMD ABCC6 NOTCH2 ATP6V1A ALDH1A3 LIG1 HMGN1 CDK4 CRLF3
